Paper: PMC11047340
Source: Rummagene, which extracts columns of genes from supplementary tables. Genes are given as human symbols even where the study used another organism, and not in the table's order.

Column: antioxidants-13-00441.nxml-Table_4-Gene
Genes (10): C4BPA, CFH, C3, CFB, F7, KLKB1, PROS1, CFD, C4BPB, F2RL2
